Paper: PMC10924920
Source: Rummagene, which extracts columns of genes from supplementary tables. Genes are given as human symbols even where the study used another organism, and not in the table's order.

Column: 42003_2024_6007_MOESM2_ESM.pdf-0-Gene
Genes (13): ACAN, ACTB, ADAMTS4, BCAN, CCL2, CCL20, CCL3, IL1B, IL6, LRP1, NCAN, TNF, VCAN
